Gene lists read by software from the paper's tables and supplementary files (Rummagene). Names were converted to human gene symbols, whatever the organism studied; row order is not kept.

Genes (9): RPS15, RPS21, RPS18, RPS17, RPS23, RPS19, RPS16, RPS20, RPS24
Column: DataSheet1.pdf-1-S13

Genes (6): RPS28, HTR1E, RPS29, RPS26, FAU, RPS27
Column: DataSheet1.pdf-2-S25

Paper: PMC13789650
